Paper: PMC2958950
Source: Rummagene, which extracts columns of genes from supplementary tables. Genes are given as human symbols even where the study used another organism, and not in the table's order.

Column: 1471-2407-10-539.nxml--Altered_genes
Caption: Gains targeting GDPD4, PAK**1**  Genes altered by CNA with a frequency significantly different in ER+ and ER- ERBB2-amplified tumorsGDPD4PAK1CLNS1AADAM5PADAM3ATRPS1*BC040336EIF3HAL713790SLC30A8MED30SAMD12FAM91A1C8orf54C8orf78BC015129TMEM65CR933665RNF139TATDN1MTSS1LOC157381SQLEKIAA0196NSMCE2TRIB1BC038572FAM84BPVT1*BC009730C8ORFK23LOC650095LOC90110FBXL20CASC3ZNF572AK093407SAMD11AGRNGNB1AK128532RNF212B4GALNT4
Genes (26): AGRN, B4GALNT4, CASC3, CLNS1A, EIF3H, FAM91A1, FBXL20, FER1L6, GDPD4, GNB1, LRATD2, MED30, MTSS1, NSMCE2, PAK1, RNF139, RNF212, SAMD11, SAMD12, SLC30A8, SQLE, TATDN1, TMEM65, TRIB1, WASHC5, ZNF572

Column: 1471-2407-10-539-S1.XLS-Table_S5-Unnamed_4
Caption: for NIBCs, and to the diagnostic surgical biopsy for IBCs. A total of 54 (**1**)  Additionnal file 1Supplementary Tables. Table S1 - Clinical and histological features of the 54 profiled ERBB2-amplified breast tumors. Table S2 - Proteins tested by IHC: antibodies and experimental conditions. Table S3 - Clinical and histological features of the two aCGH-clustered ERBB2-amplified tumor groups defined through the whole genome. Table S4 - Clinical and histological features of the two aCGH-clustered ERBB2-amplified tumor groups defined through the [AATF-STAT3] genomic segment. Table S5 - Definition of the ERBB2 amplicon score. Table S6A - Significant altered regions found in the 54 samples harboring the 17q12-q21-amplification (defined by the score index with a threshold of 10-3). Table S6B - Gene expression deregulation frequencies of genes included in ERBB2-amplicon. Table S7A - Integrated genome analysis of ER- and ER+ ERBB2-amplified tumors. Table S7B- Clinical and histological features of the two clustered ERBB2-amplified tumor groups defined using gene expression data. Table S7C - Genes with expression significantly different in ER- and ER+ ERBB2-amplified tumors. Table S7D - Canonical pathways associated with ER+ and ER- expression signature in ERBB2-amplified BCs. Table S7E - Regions significantly altered by CNA in ERBB2-amplified IBC and NIBC. Table S8 - Transversal analysis of ERBB2-amplified BCs. Table S9A - Clinical features and protein expression analysis of ERBB2-amplified BCs. Table S9B - Clinical features and protein expression analysis of ER+ and ER- ERBB2-amplified BCs  Click here for file
Genes (34): AATF, ACACA, ARL5C, CACNB1, CASC3, CDC6, CDK12, ERBB2, FBXL20, GJD3, GRB7, GSDMA, GSDMB, IGFBP4, MED1, MIEN1, MRPL45, MSL1, NR1D1, ORMDL3, PGAP3, PIP4K2B, PLXDC1, PNMT, PSMD3, RARA, SOCS7, STAC2, STARD3, STAT3, SYNRG, TBC1D3, THRA, WIPF2

Column: 1471-2407-10-539-S1.XLS-Table_S5-Unnamed_7
Genes (10): CDC6, CDK12, FBXL20, IKZF3, MED1, PLXDC1, RARA, STARD3, THRA, WIPF2

Column: 1471-2407-10-539-S1.XLS-Table_S6B-Unnamed_0
Genes (29): AATF, ACACA, ARHGAP23, CACNB1, CDC6, CDK12, CISD3, CWC25, DDX52, ERBB2, FBXL20, GRB7, LASP1, MED1, MIEN1, MLLT6, MRPL45, PCGF2, PGAP3, PIP4K2B, PSMB3, RAPGEFL1, RARA, SOCS7, SRCIN1, STARD3, SYNRG, TOP2A, WIPF2

Column: 1471-2407-10-539-S1.XLS-Table_S7A-Unnamed_5
Genes (259): AAMDC, ACTRT2, ADAM18, ADAM32, AFM, AFP, AGPAT2, AGRN, ALG8, ANO9, ANTKMT, AP2A2, AQP11, AREG, ARHGAP23, ARHGEF10, ARHGEF16, ATAD3A, B3GALT6, B4GALNT4, BET1L, BRSK2, BTC, C19orf12, C1orf159, CACNB1, CALML6, CARD9, CASC3, CCDC183, CCNE1, CD151, CDC6, CDHR5, CDK11A, CDK12, CEND1, CFAP46, CFAP74, CHID1, CHLSN, CHTF18, CIAO3, CIMAP1A, CISD3, CLN8, CLNS1A, COLEC10, CRACR2B, CRIP1, CRIP2, CSMD1, CTBP1, CWC25, CXCL1, CXCL2, CXCL3, CXCL5, CXCL6, CXCL8, DDX52, DEAF1, DIPK1B, DLGAP2, DRD4, EGFL7, EIF3H, ENPP2, ENTR1, EPGN, EPS8L2, ERBB2, EREG, EXT1, FAAP20, FAM53A, FAM91A1, FBXL16, FBXL20, FBXO47, FER1L6, FGFRL1, GAB2, GABRD, GATD1, GDPD4, GJD3, GNB1, GPR179, GPSM1, GRB7, HAGHL, HES4, HNF1B, HRAS, IFITM1, IFITM2, IFITM3, INPP5A, INPP5E, INTS1, INTS4, IRF7, ISG15, KBTBD11, KCTD14, KCTD21, KLHL17, LASP1, LCN10, LCN15, LCN6, LCN8, LRATD2, LRRC56, MAEA, MAFK, MAL2, MCRIP2, MED1, MED30, METRN, MIB2, MICALL2, MIEN1, MLLT6, MMEL1, MMP23B, MORN1, MRPL45, MSLN, MTA1, MTHFD2L, MTSS1, MUC2, MUC5AC, MUC5B, MYC, MYO7A, MYOM2, NADK, NARS2, NDUFB9, NDUFC2, NEUROD2, NKX1-1, NLRP6, NOC2L, NOTCH1, NSMCE2, OR4K2, PACS2, PAK1, PANK4, PARM1, PCGF2, PEX10, PF4, PF4V1, PGAP3, PGGHG, PHPT1, PIDD1, PIP4K2B, PKP3, PLCH2, PLEKHF1, PLEKHN1, PLXDC1, PMPCA, PNMT, PNPLA2, POLR2L, POTEB, POTEG, PPBP, PPP1R1B, PRDM16, PRKCZ, PRXL2B, PSMB3, PSMD13, PTDSS2, RAB40C, RABL6, RAD21, RAPGEFL1, RARA, RASSF6, RASSF7, RER1, RHBDL1, RHOT2, RIC8A, RNF139, RNF212, RNH1, RPL19, RPL23, RPLP2, RPUSD1, RSF1, SAMD11, SAMD12, SBNO2, SCNN1D, SDF4, SEC16A, SIGIRR, SIRT3, SKI, SLC25A22, SLC30A8, SNAPC4, SOCS7, SPON2, SQLE, SRCIN1, SSU72, STAC2, STARD3, STK11, STUB1, TALDO1, TATDN1, TCAP, TEDC1, TENM4, THRA, THRSP, TLR5, TMEM121, TMEM141, TMEM52, TMEM65, TMEM80, TNFRSF11B, TNFRSF14, TNFRSF18, TNFRSF4, TOLLIP, TOP2A, TRIB1, TRPS1, TSPAN4, TTLL10, TYW2, UBE2J2, URI1, USP35, UTP23, UVSSA, WASHC5, WDR24, WDR90, WFIKKN1, WIPF2, ZFAND2A, ZNF572

Column: 1471-2407-10-539-S1.XLS-Table_S7A-Unnamed_8
Genes (238): AAMDC, ACTRT2, ADAM18, ADAM32, AFM, AFP, AGPAT2, AGRN, ALG8, ANO9, ANTKMT, AP2A2, AQP11, AREG, ARHGAP23, ARHGEF10, ARHGEF16, ATAD3A, B3GALT6, B4GALNT4, BET1L, BRSK2, BTC, C19orf12, C1orf159, CACNB1, CALML6, CARD9, CASC3, CCNE1, CD151, CDC6, CDHR5, CDK11A, CDK12, CEND1, CFAP46, CFAP74, CHID1, CHLSN, CHTF18, CIAO3, CIMAP1A, CISD3, CLN8, CLNS1A, COLEC10, CRACR2B, CRIP1, CRIP2, CSMD1, CTBP1, CWC25, CXCL1, CXCL2, CXCL3, CXCL5, CXCL6, DDX52, DEAF1, DIPK1B, DLGAP2, DRD4, EGFL7, EIF3H, ENPP2, ENTR1, EPS8L2, ERBB2, EREG, EXT1, FAAP20, FAM53A, FAM91A1, FGFRL1, GABRD, GJD3, GNB1, GPSM1, GRB7, HAGHL, HES4, HNF1B, HRAS, IFITM1, IFITM2, IFITM3, INPP5A, INPP5E, INTS1, INTS4, IRF7, ISG15, KBTBD11, KCTD14, KCTD21, KLHL17, LASP1, LCN10, LCN15, LCN8, LRATD2, LRRC56, MAEA, MAFK, MAL2, MCRIP2, MED1, MED30, METRN, MIB2, MICALL2, MIEN1, MLLT6, MMEL1, MMP23B, MORN1, MRPL45, MSLN, MTA1, MTHFD2L, MTSS1, MUC2, MUC5AC, MUC5B, MYO7A, MYOM2, NADK, NDUFB9, NDUFC2, NEUROD2, NKX1-1, NLRP6, NOC2L, NOTCH1, NSMCE2, PACS2, PAK1, PANK4, PARM1, PCGF2, PEX10, PF4, PF4V1, PGAP3, PGGHG, PHPT1, PIDD1, PIP4K2B, PKP3, PLCH2, PLEKHF1, PLEKHN1, PLXDC1, PMPCA, PNMT, PNPLA2, POLR2L, PPBP, PPP1R1B, PRDM16, PRKCZ, PRXL2B, PSMB3, PSMD13, PTDSS2, RAB40C, RABL6, RAD21, RAPGEFL1, RARA, RASSF7, RER1, RHBDL1, RHOT2, RIC8A, RNF139, RNF212, RNH1, RPL19, RPL23, RPLP2, RPUSD1, RSF1, SAMD11, SAMD12, SBNO2, SCNN1D, SDF4, SEC16A, SIGIRR, SIRT3, SKI, SLC30A8, SNAPC4, SOCS7, SPON2, SQLE, SSU72, STARD3, STK11, STUB1, TALDO1, TATDN1, TCAP, TEDC1, TENM4, THRA, THRSP, TLR5, TMEM121, TMEM141, TMEM52, TMEM65, TMEM80, TNFRSF11B, TNFRSF14, TNFRSF18, TNFRSF4, TOLLIP, TOP2A, TRIB1, TRPS1, TSPAN4, TTLL10, TYW2, UBE2J2, URI1, USP35, UTP23, UVSSA, WASHC5, WDR24, WDR90, WFIKKN1, WIPF2, ZFAND2A, ZNF572
